Source: Rummagene, which extracts columns of genes from supplementary tables. Genes are given as human symbols even where the study used another organism, and not in the table's order.

Genes (6): GAPDH IRF1 IRF7 IRF9 STAT1 STAT2
Column: 13045_2019_722_MOESM1_ESM.docx-3-Target_gene
Caption: The cDNA of Stat**1**  Supplementary Material & Methods. Table S1. Primer for cloning STAT1 and STAT2 with included restriction sites. Table S2. STAT1 and STAT2 primers for mutagenesis. Table S3. RT-qPCR primer for gene expression analysis. Table S4. Western blot antibodies. Table S5. gRNA Oligonucleotides. Table S6. ChIP antibodies. Table S7. ChIP-PCR Primer. Table S8. GSEA of a set of 45 interferon-stimulated genes (ISG). Table S9. Statistics for the enrichment analysis of transcription factor binding sites (TFBS) in acetylation (H3K9ac) peaks. (DOCX 44 kb)

Paper: PMC6444528
